Paper: PMC13319458 (part 2 of 2)
Gene lists read by software from the paper's tables and supplementary files (Rummagene). Names were converted to human gene symbols, whatever the organism studied; row order is not kept.

Column: 41467_2026_72130_MOESM7_ESM.xlsx-MG_Likelihood_Test-gene_short_name
Genes (1667): SSBP2 MT-ND4 LGR6 PPP3CC HDAC2 INTS8 EPHA6 TMEM63A NRIP1 LIMS1 CATSPERB CEMIP2 ATXN1 CNTN4 PMEPA1 GSE1 SNTB1 TNRC6A SNX13 ASCL1 TLL1 BASP1 TMPO PRKD1 MDFIC RPS6KA3 TBCK RPS6KA5 PER1 ARHGDIG PIK3C2A SF1 PRPH SMAD1 MYL6 FMR1 SSH2 MAMLD1 ACOXL HNRNPD ZMIZ1 E2F5 ARHGAP31 RS1 HTRA1 PDE7A AGPAT4 RRAS2 ADARB1 NKAIN2 EYA1 NLGN4Y MYL9 MCF2L2 HUWE1 CFAP54 HMGA2 TUB COX7C XPR1 SKAP2 CMTM8 MARCKS OVOL2 MTAP DSC2 SERBP1 SMCHD1 SHROOM3 TMX4 PTPRJ CNTNAP4 STIM1 SELENOW TASL PPFIBP1 NETO2 PDE8B CP RELN ANKFN1 IGSF11 LDLRAD4 PAN3 GAP43 KIAA1328 RHBG ARHGEF28 SLC30A10 GPR135 GLUD1 TRAPPC12 AGPAT5 SOX2 CEP83 AHI1 PHYHD1 ATRX SIPA1L1 HSD17B2 UHRF2 MAP3K7 ELAPOR2 TRIB2 SEMA6A BRWD1 PLEKHA1 S100A10 ABCA4 CADM3 CCDC184 FRY NRP1 GALNT7 ZNF124 COL4A5 CRIM1 HLA-A GNAO1 RGS22 TASP1 EML1 ANXA11 ROBO2 EGR1 SNX10 ATF7IP2 ATP5MJ SIX6 CYB5R4 MTIF3 RYR1 SNCAIP TOX3 FAM117B MAMDC2 SERPINI1 MT-ND5 DYRK1A REEP1 GABRG2 SEZ6L2 SEC14L3 ANO10 MCC XKRX CREB1 ADAM33 DCLK1 RFTN1 CCNH PTN KCTD8 ACTN4 PDE4DIP PAG1 CD99 TRPM3 SH3BGRL2 CNGA1 NFATC2 RAB20 BARD1 BAZ2B TASOR GALNT13 CADPS WIF1 PTCH1 PLCL2 GLIS3 ID2 ZMYM2 PCM1 LAMA4 WNK1 TBC1D5 AGL RAP1GDS1 ATP8A1 UBE2E3 RICTOR PMP22 KCNA4 WNT5A MTSS1 KCND2 SFPQ QSER1 ELOVL5 PLEKHG3 AK5 SLIT3 CA14 CMSS1 CDCA7L SPATA6 DAAM1 KLF3 EPHA4 EZH2 CRYAB TTC9B TMTC4 DLGAP1 NREP MLLT11 PTPRD DHX36 PIEZO2 H4C5 SYNE1 DIO2 TMEM131 NCK2 STAC NDRG1 ACVR1 PPM1E SVIL RBM33 COBLL1 SSX2IP CEP95 SFXN5 KLHL3 FBN2 PRSS35 L3MBTL4 UGGT2 ADHFE1 TMEM181 GUCA1C GALE PSEN2 HAPLN1 CYP2W1 ADAM10 LMCD1 IGF1R ID3 DOCK1 EHBP1 NBEA KCNIP4 ABI3BP PGM5 CRB1 TENT5A PTPRG SLC44A2 ANKRD36C SLAIN2 MAP7 TRABD2B GEM PCCA ALCAM RFX3 NYAP2 SPP1 CRABP2 XPO4 JPH2 PUM2 MBNL2 MGAT4A VIPR2 ANKRD44 TCF7L1 SEPTIN11 NSUN6 LYPD6 APOE RUNX2 USP34 SEMA3D EBPL CD151 ARHGAP12 APBA2 BTC MPPED2 ESRRG SLC22A23 NAV1 CDK6 SNCG SLN P2RY1 ZFP36L2 DNAJC1 BMPR1B ADGRA2 CLASP2 OSBP2 SLC25A4 EPB41L3 MLEC ATP1A3 PSG2 ERBB3 PLS3 MGARP SQLE NR2E1 ATP6V0B NEK7 PFKFB4 MITF MTMR10 LINGO2 TMEM185A LIN7A NELL1 PPP1R3C TOX CBLB PDPN LYPLA2 ABCB5 PVALB PCMTD2 ADORA2B CFTR HECTD2 FAM135A SCG5 FTO BCAP31 ATOSA G6PC3 ERBB4 FRMD4A DDX10 TTYH1 PRPH2 VAMP2 TSPO PLXND1 SEC11C ATP6V1F NCKAP5 FAM135B NEFL CNTN1 ZNF608 NLGN1 XKR6 EHD3 GAREM1 CERS6 AOPEP CEP43 NTNG2 ARHGAP28 MAGI3 CCDC14 WWTR1 AKAP13 CCDC138 MCL1 CPEB4 KLKB1 TIMP2 OSTM1 PDE4B ABI1 DOCK7 CECR2 CDH20 IFT25 SFRP1 VRK1 LMTK1 MAF CDK14 ADAMTS6 DSEL SCLT1 TFAP2B COX5B MT-CO3 SYT1 MAST4 COL8A1 PDE5A NTRK3 DIP2C BMAL1 PSPC1 CNOT1 SND1 H1-3 MFAP4 OSBPL1A CRYBB3 SYT10 PDE9A PKD2 FRMPD1 PKN2 TMEM215 GADD45B FGF1 TRIM71 NCAN PTPRE TAFA2 B2M ARMH4 PEAK1 SLC24A3 NGLY1 TPI1 IDO2 ADAMTS12 XPO1 MTUS2 ARHGAP26 FBLIM1 SMC5 LRIG1 ADAMTS18 COL11A1 MAN1A1 PPP4R2 UBB MSRB3 ZBTB7C ARHGAP29 ZNF292 SHISA2 TC2N FREM2 SORBS2 ACSS1 RAB11FIP3 TET1 HMGB2 ELL2 GAS1 MFF ITGB8 GABRA3 NPAS3 RLBP1 DAPL1 MARCKSL1 NPVF CNKSR3 PTK2 FBXO34 UBTD1 ABLIM3 GPC6 HK1 PLPPR1 GPD1 CACHD1 C12orf56 TYW5 GLIPR2 SLC39A10 SFRP2 C2CD5 HNRNPA3 RCVRN ENOSF1 FLVCR2 ARG2 MFAP2 CERT1 MBP GRAMD1C SYNPR SLC44A5 STARD13 G3BP1 DNAH11 MAML2 GREB1 RAB11FIP2 FBXW8 PDE1C ZC2HC1A WWC2 WDR17 ABLIM1 LRP1B CCND1 PRRT2 PARD3 COL24A1 HIVEP1 PREX1 PREX2 H2AC20 MTF2 SS18 TMEM71 H4C3 FOXP2 BMERB1 WRN EPM2AIP1 COLEC12 SLC16A1 FABP5 MAPT PLEKHG4B ZNF84 PMP2 HDAC4 CCDC91 CYP26A1 EEF1A2 PRR5L PLPP2 CD44 AR SEMA5A WWOX CD9 CRYM PHLPP1 PTPRK CHMP2B PTPRT TUT4 CADM2 PGAP1 TMEM59L FOXN4 BLCAP SUGCT GLRB BTG1 FAM184B GOLIM4 ADK PAK1 ENO2 HNRNPH3 CAPRIN1 CTNNA2 EXOC4 SNX16 HIBADH STOX2 SPATA13 FABP12 MOB1A FJX1 NR4A1 TMTC1 SPC25 TRMT13 SLC38A1 CADPS2 ACOT11 ENO1 GUK1 DSP PCDH9 ALDOC CASKIN2 MGMT DMD HOOK1 MAPK4 LRTM1 RMDN2 KDM6A ATE1 THADA GPX3 DIP2B AFAP1L2 CTNNB1 MED13L GYG2 ESF1 COTL1 RGS9 TMEM50A SGMS1 TAF1B CPED1 COX7A2 LMBR1 CCN1 PPP1R1C NCALD EIF3E DOC2B BAZ1A NECAB2 ATP6AP1 TMEM108 SLC1A2 KLHDC8A ANP32E ESPN PLEKHH1 CNTNAP2 MT-ATP6 PHACTR1 YAP1 OGA MT-ND3 RAB3B GDPD2 SMAD2 OPHN1 GULP1 CYP39A1 COL4A3 LYN NECTIN2 SLCO2B1 STXBP5 CNTNAP5 MLLT1 SEC62 FLRT2 ZNF800 ZNF860 VGLL3 RNASEK ARPP21 LNPK ASAH2 RASSF9 MAGED2 TM2D3 KIRREL1 APPL2 METRNL ZNF407 TIMP1 GLT1D1 EGLN1 SFSWAP ZNF280D SPTBN1 COL27A1 DOCK11 CPM LGALSL TPPP3 MTCL1 CPA6 SLC8A1 KAZN RGN SIPA1L3 DEK RPL39 CHIC1 MEST DENND4C DPP10 CA2 SPMIP2 CTTNBP2 DAAM2 PHYHIPL MICAL3 GALNT17 DIAPH2 AFG2A FRMD5 ZNF334 NALF1 LCOR OVCH1 AGAP1 ENOX1 AGRN HS6ST3 TMT1A SOX8 TDRD3 CELF4 STK39 SH3PXD2A YARS2 ADD3 ANKUB1 LCORL FXR1 UBC OGT KLHL29 PLEKHM3 TOP2B PLA2G4C PHLDA1 BFSP1 MEP1B DTNA FHL1 MTHFD1L WSB1 FTH1 FSTL4 LIPG PHF21A BEX3 ZNF641 PCED1B PGCKA1 PCP4 CHD1 KIF16B GNB3 ITGAV DNAH14 PDE3B PRICKLE2 ZNRF2 SELENOK RHOC ZNF438 AQP9 COX6A1 PTTG1IP SLC15A3 FAM13A CSPP1 CEP170 SRGAP3 SET NDUFC2 ATM DPP6 ARID2 CASD1 HFM1 VPS13C EPB41L2 MALT1 STRADB IKZF4 RGR MAPK8 TUBB3 DHRS9 MOB3B ERGIC3 BBX SSH1 HDAC9 TMEM123 PRSS12 RPS2 VTI1B MIER1 GCNT2 DIAPH3 HIVEP2 ANKRD36 ZNF804A NKAIN3 CPSF6 IL1RAPL1 USP24 PTGDS GSK3B SLC16A9 LDLRAD3 KALRN SIPA1L2 TRPM7 GNGT1 FMN2 AGTPBP1 MROH7 PBX1 USP48 COL9A2 GABRG3 SOS2 RFX7 FRYL KCNQ5 CNOT6L ELMOD2 NKD1 ZNF638 TSC22D1 CHD7 ALMS1 PRELP RHEX STARD9 HKDC1 DSCAM FOXJ3 KIF4A P3H2 VAT1L FSIP2 PLXNC1 MAOA RIPOR2 IGFBP2 BAMBI ZCCHC7 TUBB4A XRN2 JDP2 FGF13 CSMD3 LARS1 TUBA1B EPHB6 PRDX1 NF1 PTCH2 ACTB LRRC4C ZFYVE9 PSMG4 CACNA2D1 TRHDE NDUFC1 MPZ TSPAN5 DKK3 DYNC1I1 SMARCC1 QDPR SOBP ROR1 MXRA7 GARNL3 PLSCR1 SOX6 DAB1 SMG7 TECR CYP46A1 MACIR MTHFD2L MOXD1 AVIL TNKS FABP9 SCAF8 NOSTRIN SLC39A12 NRXN1 NR2F1 XRCC5 HUNK PTMA ROCK1 LLGL2 SLC43A2 LAMA1 ZFP91 LAMB1 ASPM GNGT2 UACA PHF14 PPP4R3A LEMD3 CEP112 CDKAL1 STX16 FRZB CHST11 COX8A NEIL1 ZNF516 LSAMP PRTG BNIP3L MYB F10 EGF DENND1A RTN4 HS2ST1 GALNT14 TRAPPC8 VWA5B1 FANK1 CPE ARHGAP42 ARB2A NAP1L1 FAT1 FOXP1 TGFB2 PKIA PROM1 ARHGEF7 MAGI1 HNRNPU GRIA4 NRG1 PAPLN NDUFA7 OCA2 RPS15A MPP7 ROM1 ZIC3 PDC ANXA6 PAQR5 ZDHHC17 TRIM24 FNBP1 RGS3 KAT6A LRGUK BICD1 PCYT1B SORL1 MLLT3 SLC3A2 SPTB PDGFD SLC10A4 C14orf39 AFF3 DOK6 MBTD1 RCOR3 ASPA OXR1 HSPA8 MAB21L1 AMIGO2 ZFC3H1 ZIC2 RBMS2 PFKL LFNG SLC22A15 SLITRK2 BMP2K FILIP1L MYEF2 RARB FER RIMBP2 SLC12A6 CDC42EP5 RASGRP1 CAPN14 GAREM2 ADGRL2 CDH11 SEL1L3 GLS RUBCNL CPQ C1QTNF3 GPAA1 TF FHIT DPY19L1 CAP2 NTNG1 PIP5K1B RAPH1 CDK8 EFNA5 RCN2 ZNF644 C2orf69 ST6GAL2 CDC42EP4 TBX5 HOPX GLCCI1 CRABP1 CALM2 TRPM1 PNRC1 MSH2 ABCB11 ANK2 TMC1 IGFBP4 PPP2R2B NPC2 TTC28 THOC2 COP1 EPB41L4B NUCLEOLIN CHPF TUBA1A GRIP1 MVB12B BLTP1 SBF2 KLF6 TRIM13 PAPOLA LRRC1 AUTS2 GAPDH GNG3 NES DHX9 CCDC80 TCF12 CTNND2 SPTLC3 LGI4 SHC3 LCA5 PALMD PPM1A RTBDN CYP1B1 SLC46A3 MAML3 EFEMP1 TRIM44 NKAIN4 TOM1L2 MYL12B TFDP2 PHF3 TMEM131L NELL2 IER2 GRIN3A TM9SF3 MT-ND4L AKT3 MAN1C1 ASAH1 FARSB PRMT3 PCDH7 CNOT2 TCF25 SYNM ZHX2 TRPC6 SYNPO2 PDE6H JARID2 ADGRB3 CGN MAP4 RNF180 ZNF618 ADARB2 SYNCRIP CHRDL1 SHANK2 TMEM260 EPHA3 CNTN6 RERGL RAI2 ANKRD18A NXN DSC1 SLC7A11 CELSR2 CALD1 MT-CYB VCAN NEGR1 MBD5 INPP4B ILDR2 RRH ATL2 NPM1 RDH11 COX10 RCAN3 ETNK1 CCDC6 SYT9 MLIP DICER1 JAZF1 BEND4 CRISPLD2 BCL2 NUDT3 EPB41 LYPD1 S1PR1 COL6A6 FAF1 ATP5F1E KIAA1217 COQ8A UBL5 RB1CC1 PRKCA CD47 RIC1 USP9Y THSD7B HABP4 FMNL2 ZPLD1 WDR83OS ATP1A1 MFGE8 NAV3 TLE1 SLC6A1 YTHDC1 CFAP298 TAF4B SLC25A37 ARSJ SORCS1 EP400 AFAP1 STS CEP70 FAM169A MID1 SMYD3 LEF1 FERMT2 ABCB4 JAK1 SECISBP2 ZSWIM6 IGFBP5 ACBD6 RBPJ ANKRD28 PID1 FGF10 TMEM26 TSHZ2 RBM12B NOTCH1 MYBL1 ANAPC11 FKBP9 APLP1 PATJ UCHL1 CRISPLD1 SH3PXD2B HBP1 TTLL7 SLC6A11 CCDC169 AUH DDHD1 HES5 EMB PIKFYVE PITHD1 SOX11 UNC13C SMOC1 NEDD9 OSBPL8 IRS1 TRH SLC1A3 GALNT3 CSMD2 ID4 PDS5B PSIP1 GRN PCDH15 CAMK2B AFF4 RAB28 GFRA1 ZIC5 MYLK FGFR2 TGFBR1 FBXO32 MDGA2 HAPLN3 FNBP1L MTUS1 DTWD1 IQCJ-SCHIP1 OR2AT4 CLRN1 PEG3 SLC22A17 LRPPRC PIK3C2G ZNF521 DUSP16 ACP2 SPRED1 DCTN3 PIBF1 SLC25A36 OSBPL10 CPLX4 SETD5 ESR1 SUPT3H SETBP1 SPOCK1 VLDLR PUDP ANK3 NKTR ATP6V0C POFUT3 FXYD1 NFAT5 KIT ZC3HAV1 ADGRG6 URI1 MBNL1 NRN1 C18orf54 MFSD6 CEP85L ATR DKK1 HMX1 F3 BCL11A H1-4 TLCD4 PUM1 PHIP CSTF3 UBE3D MLC1 SPINT2 PTPRQ DENND1B ARK2C CDKN1B NECTIN3 POU4F3 SLC35F1 PWWP3A FTL GRIK2 ARHGAP39 RYR2 AZGP1 CHST2 SESTD1 TTYH2 OAF GPR158 B3GLCT GPR176 TRIM33 TRMT11 ADGRA3 EXOC6B SORCS3 RANBP9 MTNR1A MYO3A SHPRH ZNF385D SAMD12 GNAT1 MFSD2A NPB FOS PLD3 ARL17B ARGLU1 COMMD10 LUM WASHC4 UNC5C KTN1 HIF3A ATF7 PRPSAP1 FANCL CCDC146 CHD9 TMEM233 RNF144B FSTL5 LUZP2 BCHE MT-ATP8 JCAD JUN SLC4A7 ZNF207 GABRB1 PCDH10 ZBED5 HEY1 NTN4 UBE3A LMO1 SULF1 RHBDL3 PTPRZ1 BBS9 GPC1 GRIA1 RFC3 PPP3CA KMT2C TTC39B ITPK1 LRIG2 PDE7B SAMHD1 CD82 TRAM1 CTH MTSS2 FZD8 C4orf50 HIGD2A CLVS2 NWD1 ITSN1 MT-ND2 DOCK4 ZEB1 EPHB2 RORB NFASC CYYR1 RBM24 RSRP1 SCD5 ADSS2 GTPBP10 PIK3CA CDH2 ROBO1 CNTLN PCNX1 MNAT1 GAB2 SCARB1 STK32A KANK1 ZBTB44 LIX1 KIZ TMSB10 RDH10 EFNA2 LGR4 EEF1B2 KDM4C ANXA2 SLTM FRMD4B ZBTB20 CLGN COL4A4 SKIL SCFD2 STX3 NIPBL FAM151A LMNB1 TLN2 RASA1 STEAP4 GRB14 PPT1 RPTOR PLOD2 RPL37 ABCE1 UNC119 CFI CNTN5 CXADR GRIK3 ANOS1 WAC CNMD ZFP36L1 GRB10 SMAD4 PRKG1 COXFA4 NUDCD1 FBXL7 NAA25 RASSF10 NCAM1 INPP1 TANC1 COXFA4L2 NDUFAF2 VPS37B COBL KIF1A KHDRBS2 MEGF10 EGR3 VEGFC GAS7 TACC2 TMEFF1 SPTAN1 RFFL LIFR SLC35D2 FBXO11 GLYATL2 MCAM ZIC1 FHIP1A CEP290 CGGBP1 UTY CYP7B1 SDC2 PSAP WNK2 NDUFA13 APAF1 SAT1 PPM1L ANKS1A STK32B CAMK2D RCN1 AKAP12 CORO2A PPP2R5C IL15 GALNT15 PXDNL WWC1 CCDC136 FAM13C ARHGEF26 SPHK1 PALLD RPL41 MIPOL1 MEIS2 RDX GLI3 PURG LCTL PRDM16 MAP3K4 INA COCH IDO1 STMN4 NRG3 ACP5 KCNMA1 ARL6IP5 ABHD2 ERICH5 NR4A3 CYCS ALDH1A2 PSD3 RBM26 ST6GALNAC3 SACS PKNOX2 ARHGEF12 CASK CRACD KIAA1549L KDM1A MT-CO2 MET NLGN4X RALGAPA2 MT-CO1 SOD3 CMC1 PLA2G5 H1-2 UTRN SRGAP2 HSPA12A HEATR5A AQP5 EPM2A SCN9A SLCO5A1 ZBTB10 GK S100A1 GPR137C SRSF9 CHM GPR155 SELENOM CACNA2D3 PAXBP1 MTREX SORCS2 MCCC2 UPF3A LCNL1 LPP TRIM2 UQCRH NEFM TUBB2A PLEKHA5 MYO6 ARHGEF37 GSTK1 LRRFIP2 ZC3H6 FZD3 ORC4 MT-ND1 TNFAIP8 CLSTN1 ATRNL1 CYRIA ADCY2 APBB2 AK1 NENF PRLR GUCY1A2 TBC1D32 KMT2E MT-ND6 UQCR10 CLU DMTF1 DNAJC13 HIPK2 CD63 CHN1 NCSTN SCRT2 LGALS3BP CUX2 TEC SLC25A27 BBLN SLC2A1 HNRNPH1 CELF2 EFR3B OPN1MW NSG1 IGF1 WDR27 CPLX3 MYH15 FLT1 STMN2 PTPN13 MPPED1 COX4I1 TENM3 ARID4B NICOL1 MYO10 MLLT10 GALNT18 CDKN1A DDAH1 NAP1L4 ARHGAP18 COL25A1 NDRG4 PDZD2 ACVR2B PCDH11X CHST15 SMARCA2 EPHX1 TRAK1 CARD18 ATP2B4 PIK3R3 FNDC3B ST8SIA4 METTL24 TMBIM6 GTF2IRD1 PTPN4 NUDT4 GPT2 NNAT STAC2 PRDM8 OSTC ROR2 RBFOX1 METRN FRA10AC1 CDK18 LRIT3 FSTL1 ELMOD1 METAP1 KHDRBS3 GRID2 NOVA1 RNGTT EPC2 PLPPR4 NEK6 SLAIN1 EPB41L4A ELMO1 AGFG1 AHCYL2 EHMT1 TMEM220 TBC1D10A G6PC2 MYO5B TUSC3 HACE1 RHBDD1 CCN2 GNAI1 CDH4 PLA2R1 THRB ZNF827 ELP2 GPR137B STON2 TEX10 PHLDB1 RAB4B SLC7A8 FBN1 RECK DSG2 PTGER3 ETV5 NWD2 TPR ZNF704 CHSY3 UBR5 CDH7 ARL15 RERE PACC1 UNC80
